Gene lists read by software from the paper's tables and supplementary files (Rummagene). Names were converted to human gene symbols, whatever the organism studied; row order is not kept.

Genes (10): ADM BNIP3 BNIP3L CYP1B1 HK2 NDRG1 PDK1 PGK1 TFRC TNFSF10
Column: 41598_2018_23714_MOESM1_ESM.docx-0-Symbol
Caption: as RNA-seq, was undertaken to evaluate the influence of vitamin C treatment on the MDA-MB-23**1**  Supplementary Information

Genes (16): ADM BNIP3 BNIP3L CYP1B1 GAPDH HK2 NDRG1 PDK1 PGK1 SLC23A1 SLC23A2 TET1 TET2 TET3 TFRC TNFSF10
Column: 41598_2018_23714_MOESM1_ESM.docx-1-Gene
Caption: as RNA-seq, was undertaken to evaluate the influence of vitamin C treatment on the MDA-MB-23**1**  Supplementary Information

Paper: PMC5871772
